Paper: PMC6975927
Gene lists read by software from the paper's tables and supplementary files (Rummagene). Names were converted to human gene symbols, whatever the organism studied; row order is not kept.

Column: elife-51163.nxml--Unnamed_0
Caption: slower (0.2 sec−1), and the rate of the third ubiquitin transfer was 0.08 sec−1 (**Table 3**)  Estimates of the rates of ubiquitin transfer to substrate determined as kobs values (sec−1).Table 3—source data 1.P-values for the fit of the pre-steady ubiquitylation reaction data to the modelChain modifying E2 or E3ARIH1UBE2D3UBE2R2ARIH1/UBE2R2UBE2D3/UBE2R2UBE2G1
Genes (5): ARIH1, CDC34, CUL1, SKP1, UBE2R2
